Gene lists read by software from the paper's tables and supplementary files (Rummagene). Names were converted to human gene symbols, whatever the organism studied; row order is not kept.

Genes (10): RPS14, RPS3, CASP3, RPS8, RPL27, RPS27A, RPS24, MYC, RPL8, PTEN
Column: main.nxml-Table_2-Name

Genes (14): NIFK, RPL36, CCT4, RPS27A, NME2, RPS3, EIF4G1, PSMD2, RPL8, RPL38, RPL27, MYC, RPS14, RPL22L1
Column: main.nxml-Table_3-Name

Genes (1026): CEACAM5, CCL23, HOPX, TPPP3, BUD31, PLA2G10, MTHFD2, CXXC4, NDNF, NREP, DNAH9, FUT3, MUC5B, FAM86B1, PER2, GBP1, ZFP64, CYB5A, MED15, SERPINB5, DHX36, SLC39A1, CHMP1A, CACNA2D1, MACC1, FDFT1, ZNF639, TMEM120B, LXN, LRG1, DMKN, GLIPR1L1, CAV1, PIGX, PPDPF, CHPT1, THEMIS2, CHADL, TSPAN1, TESC, MMP13, TCF21, DYNC1I1, SH3BGRL2, PI3, TMEM220, LTAP1, TM7SF2, DNAI4, PUS7, PGBD5, EHHADH, WDR3, TFF3, GLUD1, TRIM13, CXCL12, FOXO4, KLHDC7B, GBP5, SPINK1, PPP1R3C, GPNMB, LRRN1, FUT2, CYP1B1, GALNT5, DCN, RHBDF2, MIA, TEX30, LTF, MTFR1, MKRN2OS, RNF150, FOXM1, SCARA5, CTSS, CAGE1, MUCL1, CIT, NIFK, ANGPTL1, IDO1, FGF7, EFHC2, LDB1, MMEL1, TCIM, BCL11A, FAM174B, RPL8, NME2, NPNT, MUC4, LRRC3, TMEM163, KLK11, MYZAP, HNRNPF, SPINDOC, TRIM29, ALOX12B, GJB3, ZCCHC9, SPAG16, PRR15L, ZMYND19, FBXO45, LY6G6C, ABCB11, FGF10, APOE, FETUB, APOC1, CRIP2, LEF1, KMT5A, CLDN11, SLC9C1, HNMT, KLF5, INPP5B, SLC1A1, TRNP1, BARX1, NXPH4, COL2A1, TMEM14A, ELOVL6, MS4A7, SPATA33, TMEM132C, TIMP3, MCM7, RASSF6, MSMB, CFD, ZDHHC13, FZD4, DNAH6, SLC5A1, IQUB, DNAJC16, CFAP144, MMP11, TNFAIP3, RNF13, HES1, RAB6A, SAMD4B, ITFG2, OLR1, GNA14, CDKN2A, SPNS2, BCAT1, CYP4Z1, SMIM14, LRRC26, ERBB3, ARSD, AOX1, ARRB2, NKX3-2, RCN3, MAP2K6, LYPD6, STT3B, KLF15, KRT78, RPE65, RPL41, PRMT7, DUSP16, FXR1, ACBD7, DUSP5, BPIFB2, CCL14, MYC, TTYH1, ADAMTSL3, NMB, KRT5, CDK4, MB21D2, CHST2, PCOLCE2, MUC5AC, KRTDAP, KRT13, EIF4G2, GAST, CEP126, DUSP14, SCIN, BMERB1, METTL26, IFT74, C14orf132, KIF9, RNF141, MEMO1, DTNB, MSI1, SSBP1, SYNGAP1, PLPP4, BMP3, IRAG2, TRIM48, MRM2, CYBC1, KRT17, SDAD1, AKAP19, CP, MUC21, NDRG2, GSTK1, ADCY4, PLAC9, RGS1, SOCS6, SRD5A2, DPM1, LRRC56, RERG, MEDAG, IFT56, TRIP11, PCDH20, STC2, ACOX1, ZNF429, PHGDH, ORMDL1, NCALD, ERAP1, ZNF629, SGK1, CCDC86, TM4SF19, TAF2, PRELP, AKR1C2, FST, EGFL7, RAB40B, ARTN, SLC12A2, CFTR, SRPX, RPS3, AADACL2, TCEA2, ZUP1, QSOX1, FN3K, ULBP2, SERPINH1, HOXB7, CH25H, ST6GALNAC1, SPINK5, GLS, KRT6A, FAM47E, FPGS, OTUB1, ELF3, TECPR1, SELENOW, ENPP5, PPIL6, FBN2, REV1, LSM1, IRAK1BP1, ZG16B, ZNF189, VAMP8, IL1RN, SEPSECS, DYNLT5, PLA2G7, RPS24, PCDH1, PPM1L, S100A13, ARMCX4, ACSL3, CLCA4, SLC22A17, MYNN, TSPAN8, EFNB2, MYO5C, TRMT2B, CCL24, SPATA18, MMRN2, BAIAP3, MUC20, TRAK1, HOXC10, IL19, RPL26L1, ADTRP, BMPR2, MAMDC2, APOD, IRAK1, KRT15, ABI3BP, CA8, MXRA8, WDFY3, HMCES, CTSB, STK40, MUC22, TIMP4, NYNRIN, PLAUR, ATP1B3, RASD2, SOST, DKK3, LCN2, PGCKA1, BHLHA15, ITGA6, RAB11FIP1, REM1, PHYHD1, PLLP, HBA1, DEGS2, F13A1, ADAMTSL4, MIA3, NR4A2, DNAAF8, ODC1, KLHDC7A, EPS8L1, SLITRK6, HELLS, CDO1, PDPN, LHFPL3, BARX2, TLN1, MSR1, CCDC89, VSTM2L, SPRR5, TIMD4, CAND2, MRPL47, CIBAR2, ZNF677, CSTF1, LRRN4CL, PAX9, IGFBP5, ADH7, COL10A1, ECRG4, PAQR8, ERLIN2, EIF4EBP3, MMP28, TENT5C, XPO1, CLXN, NTN1, EFNA5, USP53, BCL2L2-PABPN1, SAR1A, GALNT7, TMPRSS11B, DACT1, FXYD1, PCP4L1, STAM2, ZAP70, LAMTOR4, ALG3, EIF4A2, GTF2F1, MGP, SMARCD3, DAGLB, ELOF1, F5, FJX1, FKBP4, ANKRD36, PTGIS, LGALS7B, LGR5, RBM4, TOR1B, PRORP, TOM1, PSCA, CCT4, EDDM13, GMNN, SLC22A4, RBM20, CASP3, DTX1, RAPGEF3, EXPH5, CDC20, MFAP2, TTC9, MYH10, PI16, FAXDC2, ARFGEF3, AKR1C3, PSMD2, NPR1, ZNRD2, CCDC60, PIK3R1, PPP1R7, MAP1A, ALDH3A1, CEACAM1, PLS3, IL3RA, THAP12, CXCL10, ENTREP1, TNXB, SPATA17, ZNF462, DNAJC3, TAF1D, FCGBP, VWA2, EPAS1, GLB1L2, PTGFR, DGCR6, SPDEF, SLC44A3, CDCA5, TMEM45A, RIBC2, CHST6, BMAL2, SPA17, UCHL3, GDF10, HOMER2, CCDC124, LIFR, CDC42EP3, SLC6A8, KIF19, ZNF426, DNAH1, GALNT12, SLC15A1, SPINK6, ALDH1L1, ATP12A, NUDT4B, CDC42EP5, MAGEB2, LCE1F, TEAD4, ABO, FSTL3, COLGALT2, CXCL11, LARGE2, ZNF763, CSTPP1, MUC15, LRRC73, ZIC5, PTMA, SMARCE1, SOCS1, PLA2G2A, RPL27, MRPL1, BNIP2, ATRX, VILL, CAPS, TNFSF12-TNFSF13, EEF1D, KLHL13, TSPAN6, YWHAZ, ZNF486, PDCD5, NUMA1, CHIT1, MICA, DRC3, TAMM41, LAMA5, GSTA4, DHRS7B, F10, TMEM176B, CXCR4, AK4, DCAF8, KBTBD11, CXCL9, XPNPEP2, SLC26A2, CFH, IGLL5, DNALI1, GALE, NELL2, EIF5A2, CCNA1, IL36G, MTHFD1L, GCHFR, PHB1, OGN, CCL4, GCNT1, IQCJ-SCHIP1, SMIM33, SYCP1, NANOS1, NBEAL1, KLHL5, CRISP3, MCM3, RPS14, GPAT2, C19orf25, NUP54, DEFB1, SPARCL1, PLA2G4E, LIPA, TRAPPC12, CKAP2, DAGLA, GGTA1, GPT2, CASP14, STARD7, ARHGEF12, SACK1E, C3, ATP5MF, CDX2, IFT172, CRACR2B, NBEA, CHCHD4, ASPA, ZMAT3, FOXA1, MPND, ILRUN, NSUN6, ADAMDEC1, EFNA3, P3H2, DCK, MRRF, CLDN8, RAB36, FCHSD2, GABPB2, RNF39, GNPTAB, SLC9A9, RYK, FOSL1, SORBS2, HTR7, PILRA, DUSP9, MT1M, PLAC8, SAXO4, ATP5MC2, ALDH6A1, CLU, SOD3, CHD9NB, AREG, CCDC187, BIRC5, SDS, GP2, RPS8, REC8, ID4, DTX4, CYP4F12, LYPD2, FMO5, NIPAL2, SLCO1B3, PKDCC, AK6, C9orf152, IMMP2L, CCDC190, ATAT1, CADM3, TMF1, HMGN5, TFCP2L1, GPRIN1, GPR158, ATG7, SLC29A1, RUSC1, GDF15, IMPDH1, GAL, LYVE1, DIPK1A, KCNH8, DMRTA1, NOMO3, CCDC57, SOBP, EIF4E2, ENKUR, LGALS9B, VPS29, SPTLC1, XRN1, EIF2B4, KANSL1L, PHACTR3, TF, HPGD, TCN1, EIF4G1, PLCB3, CGNL1, CD200R1L, TRAPPC5, ZNF214, CEACAM7, TMEM231, ENG, SPP1, MAP6, HYDIN, UBAC2, DLX2, PIK3AP1, MARCHF1, TGFBI, CYP4B1, FARP1, OSCP1, S100B, BDH2, ADGRF5, TMEM256, E2F4, SLC35F5, ATRIP, CYBRD1, TSKU, MAML3, MEOX2, IL11RA, MAP4K2, ATP7B, TFAP2B, GJC3, ADH1C, TNFRSF11A, ASPRV1, TAP1, TDRP, COXFA4L3, B3GNT3, SP5, TES, STX19, SSR4, LRFN4, SLC16A5, ZNF483, LSM7, MISP3, HDHD5, HBA2, CCDC160, KCNRG, ERN2, NUDT11, C1QC, SCARA3, CCDC17, GLB1L, KRT7, AMD1, GPRC5C, KLK12, STATH, NUCB2, TMT1A, YEATS2, PPM1K, C7, CCDC191, HERPUD2, ATAD1, THEM5, MUC16, SELENBP1, OSR1, CYB561, HLA-DPA1, AKR1C1, CD86, FHIT, CCN5, GPS2, FOXC1, SLC16A9, KCNMB1, BIVM-ERCC5, POSTN, OTULIN, ASH2L, NKX3-1, CAMK2N2, NIPSNAP1, SLCO4C1, CHDH, SCNN1B, TCF19, MAN1C1, FAM3B, C3orf70, LRRC10B, HSD17B13, AKAP14, SLC43A1, LMOD1, SCRN1, HLF, ETFRF1, RBM43, HOXA10, PSMA6, GOLPH3L, RAD51, UXT, SLC18B1, CENPM, DEPTOR, ATP6V0A4, SYTL1, INPP4B, EIF5A, GCNT3, PTPN18, DLX5, CD274, CDK1, GSTO2, RPL36, FRMD3, DYNC1I2, FHL2, HPRT1, RPL38, OCIAD1, GPT, FOXI1, PAIP2B, RPS27A, GBP4, CCNL1, CCNE2, MAOB, LIPH, COL14A1, AJAP1, CACNG6, ZNF717, PTN, TENM2, PIGR, DDX39A, YIF1B, LILRB4, LIAT1, CCRL2, WDR76, ATP5ME, SLC7A7, RLN2, TLR3, ACP5, KNSTRN, KPLCE, NHLRC3, SPAG6, ADH1B, C6orf15, CLMN, SYT8, NUPR1, POLR3H, VGLL1, TMEM100, IRGQ, CYP4X1, HSPA6, SERPINB7, MYRIP, MSH3, LMCD1, TMPRSS11E, SH3D19, HSD17B1, COX6C, BLOC1S1, EN2, MIPOL1, TSEN15, EEF1AKMT4, CDS1, NKX2-5, AQP5, ADGRF1, NPDC1, CST1, VEGFA, DSG2, CAPN5, LIAS, TFDP1, DIAPH2, CLDN3, RPL22L1, SLC35F3, BCKDHB, SMIM31, CD164L2, IRX3, DNAJB1, RASL12, CALML4, SERPINA3, SLC15A2, LRRC8B, EDC3, PTEN, CLEC3B, LGALS9, MON2, VSIG10L, FAM110B, PARVG, SMYD3, VPS13D, FUT6, TMTC2, PFKFB2, ZIC1, EPHB1, KDR, CXCL8, NOTCH2, GNMT, SH3GLB2, LEPR, RHOJ, CLIC6, FGGY, CFAP69, EIF4EBP1, GREM2, TRMT13, SERPINB6, STN1, HLA-DQA1, CHRM1, GJB6, MSLN, RTN4, TMEM45B, STK39, GNG7, ST3GAL4, GPM6A, SIAH2, ALDH3B1, BCAS4, SLC5A8, NT5C2, TREM2, BCAS1, ABLIM1, ANKHD1, MOSPD1, SYTL3, C1orf115, HS3ST1, VAV3, PLIN5, CNTN4, SLC25A14, CFAP184, INHBA, CLDN1, BRF2, STOX2, SLC75A1, UPK1B, GOLGA6L9, NFIA, MUC7, AAR2, GSTM3, KDELR3, SBNO2, WFDC2, DHRS12, AQP1, MIF4GD, FPR3, PEPD, DHRS3, NR2F1, DNAAF11, GGCT, S100P, GET1, FAM89A, TMEM178A, VSIG2, C10orf95, C16orf46, PLD3, SLC39A6, MAGI3, DCTN4, C2orf76, MLPH, CDR2L, CXCL17, TMED3, JCHAIN, DIO3, MANSC1, GLYATL2, PPIF, DNAJC19, UPK3A, CARD18, MCOLN3, NPY1R, SASH1, STEAP4, CHEK1, GNPDA1, LRP12, SMIM22, MRPL48, GYG1, SECISBP2L, ATP8A2, TCTN1, FAAP20, FAM3D, CCL28, ITGB6, FAAH2, KCTD17, SPAG17, ACKR1, ZNF835, ALDH7A1, BDH1, FAM180A, PLTP, CRACR2A, CCDC125, LDLRAD1, AGR2, PRODH, MEST, SCAMP4, RBM6, PAK3, AKAP12, JHY, SNF8, TIMELESS, ANG, PRKAB1, RPRD1A, RNF212B, STAC2, IGF2BP2, PRSS8, RCOR2, SLC41A2, GNLY, SLIT3, FAM229B
Column: mmc1.xlsx-Supplementary_table_1-geneID; mmc18.xlsx-mRNA-geneID

Genes (1029): GTF2F1, KRT13, BCL2L2-PABPN1, CLDN1, DHRS3, YWHAZ, EIF4G1, TMEM100, GALNT7, PLLP, MAP6, IGLL5, MIA, CFAP69, ADAMDEC1, CASP14, LRRN4CL, SPA17, GNA14, CH25H, MUC21, RPL38, HLF, FPGS, NELL2, FCGBP, IRGQ, IRAK1, LGALS7B, TDRP, GLUD1, INPP5B, DNAJC16, EN2, LYPD6, KLF15, PLS3, MICA, NYNRIN, IRX3, OTULIN, ETFRF1, KANSL1L, CRACR2A, EIF2B4, NOTCH2, EXPH5, B3GNT3, DYNC1I2, KLF5, CHST6, ADCY4, IL1RN, KIF19, MYZAP, CP, CADM3, XRN1, SLCO4C1, TMEM176B, CDK1, AOX1, LMOD1, PLAC8, VAV3, BIRC5, PGBD5, LRRC8B, CASP3, PER2, DUSP14, F10, COL10A1, NUDT4B, PLAC9, RAD51, FRMD3, LDB1, SH3D19, GPS2, KLHL13, LRP12, PCP4L1, DNAH1, TMTC2, TMEM14A, SPTLC1, LTAP1, REM1, NUMA1, CLU, TECPR1, TFCP2L1, PAQR8, CENPM, DIPK1A, GBP5, GLIPR1L1, BARX1, MLPH, GLB1L, TMEM231, SDS, BUD31, HOXB7, GOLGA6L9, BNIP2, GOLPH3L, ATRIP, C16orf46, CCRL2, ZDHHC13, NDNF, ZMAT3, C7, MSI1, RBM43, SAMD4B, MUC4, HSPA6, MRM2, MUC20, FPR3, GNLY, GAST, MOSPD1, CLXN, ALG3, AKR1C2, MYC, TRIM29, BLOC1S1, STC2, CYP4B1, PRELP, GCHFR, PRSS8, TRIM13, DLX2, LSM1, BCKDHB, PLTP, SLC9A9, NR2F1, CRACR2B, PTGIS, GPRIN1, ADTRP, FHL2, ADGRF1, PPDPF, MMEL1, KNSTRN, ACP5, FGGY, EIF5A, VPS13D, CD200R1L, MXRA8, SECISBP2L, PTGFR, ADGRF5, SLC35F5, FAM229B, NKX3-1, DACT1, VPS29, SMARCE1, MCM3, FHIT, CLCA4, HLA-DPA1, CCDC191, MEMO1, NT5C2, BMP3, WDFY3, IRAK1BP1, MGP, ASH2L, CDKN2A, RCN3, STT3B, CXCL9, AAR2, ATAT1, RPL22L1, LRRC73, DNAJB1, FMO5, ID4, HOXC10, PLA2G7, HOXA10, AKAP14, RGS1, ARHGEF12, TAP1, ACOX1, CLIC6, ZNF717, SCARA3, NFIA, NIFK, KRT5, EFHC2, ATP1B3, GNG7, SPINK6, LCN2, ATP7B, CXCL10, SPP1, C9orf152, LDLRAD1, IL3RA, RYK, RBM6, ATRX, RPRD1A, HPGD, CCL24, KLK11, IQCJ-SCHIP1, PDPN, SOCS1, PRR15L, C2orf76, PLIN5, ST6GALNAC1, CXXC4, STN1, ELOF1, MMP13, CCNE2, TPPP3, TMPRSS11E, KLHDC7B, DUSP16, NUDT11, DAGLA, LAMTOR4, MYRIP, SYTL1, SLC16A5, LGALS9, MUC7, TCIM, OLR1, EFNA5, SOCS6, FAM89A, FKBP4, AK4, MMP11, FOXA1, TSKU, MT-ND6, OSR1, CLDN3, RPS14, TENM2, SLC35F3, SACK1E, OGN, SLC15A1, FBN2, DYNLT5, FXR1, FAAH2, NOMO3, ALDH6A1, VSIG2, JCHAIN, IMMP2L, ZNF639, CDK4, RPL36, POSTN, RAB11FIP1, C1QC, SIAH2, CFD, CCDC17, ADAMTSL4, ALDH3A1, TRIM48, PI16, LRRN1, SLC22A4, CCL14, PLAUR, CXCL8, ATP5MF, FOXI1, COXFA4L3, MARCHF1, MRPL1, TMEM45A, FAM110B, MAML3, NPY1R, SRPX, TRMT13, GCNT1, REC8, DIAPH2, CCDC187, SMARCD3, LRRC10B, NBEA, MIA3, ZNF462, C1orf115, ELF3, HNMT, FAM3B, PPM1L, CHIT1, EPS8L1, SYTL3, CKAP2, ZG16B, FUT2, GJC3, CARD18, GMNN, RTN4, FOXC1, MYO5C, RPL41, AKR1C3, KCNRG, TFAP2B, CTSS, RNF150, RERG, MSH3, DCN, SLITRK6, METTL26, ECRG4, PHYHD1, GLYATL2, TCEA2, EPHB1, EIF4G2, DIO3, DAGLB, OTUB1, NTN1, TMED3, FZD4, WDR3, FOXO4, GGCT, ZNF429, NDRG2, CCDC124, ZNF629, STEAP4, GYG1, KDR, PRMT7, CHADL, QSOX1, TSPAN6, EDDM13, SLC1A1, WDR76, TMEM178A, TSEN15, HLA-DQA1, KLHL5, ITGA6, TIMD4, SLC7A7, BMAL2, KIF9, RBM4, ATP5MC2, GET1, TMEM45B, THEM5, WFDC2, CACNG6, SAXO4, SMIM31, RPL26L1, HSD17B1, SRD5A2, GCNT3, C14orf132, HYDIN, RCOR2, GBP1, REV1, LGALS9B, SMYD3, CTSB, CCDC190, EEF1AKMT4, ARMCX4, FXYD1, PAK3, NUPR1, TLN1, OCIAD1, USP53, APOE, CAPS, CCT4, HMCES, ZUP1, LIAT1, CHDH, KLK12, CNTN4, LRG1, MUC15, ALDH7A1, EFNB2, CAND2, AKR1C1, EIF4A2, AK6, NIPAL2, GBP4, GPM6A, HERPUD2, MAP2K6, TMEM163, ELOVL6, CHRM1, RAB6A, S100P, FUT3, PHGDH, HMGN5, LIAS, SPINK1, HES1, TNFSF12-TNFSF13, FN3K, SOST, SERPINB6, ADH7, KMT5A, AJAP1, ZNF189, SCNN1B, TLR3, SYNGAP1, GNPDA1, HOPX, MMP28, CDC42EP5, EGFL7, COL2A1, MT-ATP6, SLC39A6, PI3, DHRS7B, CYP4F12, MTHFD1L, MAOB, ENG, GSTM3, MUC5B, MEOX2, PAX9, CD164L2, CDO1, DMKN, NPDC1, MUC22, CDC42EP3, LIPA, AADACL2, SCAMP4, RASL12, TRAPPC5, DEPTOR, CXCL12, MS4A7, CFAP184, C19orf25, ZMYND19, BCL11A, MYNN, GPRC5C, GDF15, IDO1, FSTL3, ADH1C, GALNT12, TTYH1, FUT6, SPDEF, CDR2L, DCK, GDF10, FCHSD2, KRT6A, CAMK2N2, CA8, ORMDL1, DCAF8, CACNA2D1, CIBAR2, ZAP70, SOBP, DNAH6, CCNA1, GSTK1, EPAS1, PLCB3, CEP126, BDH1, ZFP64, ZNF677, THAP12, CFAP144, NANOS1, TRAK1, AREG, MIF4GD, MAN1C1, FAM86B1, DUSP5, CAPN5, ABI3BP, UBAC2, EIF5A2, SERPINH1, SPATA17, NMB, FAM180A, CXCL17, RPS27A, TEAD4, PLPP4, BMPR2, NUP54, TES, NKX3-2, CXCL11, CCN5, DLX5, ACSL3, ENPP5, NME2, MT-ND4, TRAPPC12, BARX2, SLC5A1, TRIP11, C10orf95, CYBRD1, CHEK1, CFH, C3, FGF10, KRT78, FOSL1, HBA2, DEFB1, STK40, SLC5A8, LRRC26, ARRB2, ENTREP1, SH3GLB2, SERPINB7, KCTD17, ABO, KCNH8, PILRA, SPAG16, NBEAL1, FST, STATH, SLC18B1, SEPSECS, NIPSNAP1, GALE, CCDC57, CEACAM1, HSD17B13, SDAD1, GAL, GNMT, CCNL1, DHRS12, PFKFB2, TMEM256, CCDC60, CEACAM5, ERAP1, TNFAIP3, SYCP1, DEGS2, TMF1, CLMN, CXCR4, STARD7, TCTN1, PARVG, SPRR5, HTR7, PDCD5, PIK3R1, BCAT1, CSTF1, SLC9C1, TOR1B, DSG2, LXN, EDC3, RAB40B, CYP4X1, PLD3, SLC44A3, TM4SF19, EIF4EBP3, TCF21, ZNF763, ILRUN, DCTN4, CHST2, FAM47E, ADAMTSL3, MSMB, CYP4Z1, SORBS2, CLDN8, ANGPTL1, UPK1B, HOMER2, IFT74, FAXDC2, VSIG10L, NSUN6, ERBB3, NCALD, MAGEB2, DNALI1, GABPB2, ZNRD2, XPNPEP2, HPRT1, ATP8A2, BPIFB2, RPE65, KBTBD11, STAC2, IQUB, TCF19, FAAP20, F5, LYVE1, BCAS4, RPS24, ITFG2, SPAG17, PTEN, ADH1B, PAIP2B, BMERB1, PPM1K, PSCA, MUC5AC, FAM3D, RPL27, TRNP1, ZNF486, RPS3, TESC, PRKAB1, GREM2, VILL, TMT1A, GPNMB, IFT172, SCRN1, ASPA, COL14A1, RUSC1, GP2, SERPINA3, TEX30, NHLRC3, ODC1, DNAAF11, XPO1, RPS8, PIGX, CEACAM7, TFDP1, RNF13, GNPTAB, MMRN2, PSMD2, DMRTA1, SMIM33, SERPINB5, LRRC3, SOD3, PUS7, CCDC86, LRRC56, DNAJC3, ZNF426, NUCB2, EIF4E2, TMEM220, PTPN18, F13A1, SELENBP1, RLN2, MEDAG, SPINK5, CDS1, EHHADH, DKK3, DNAI4, SCIN, CHMP1A, GJB3, DTX4, PDE11A, LHFPL3, FBXO45, MAP4K2, MANSC1, IMPDH1, TMEM132C, ACKR1, VSTM2L, PLA2G10, TTC9, STOX2, SH3BGRL2, FETUB, SCARA5, YEATS2, DNAH9, SLC15A2, UCHL3, KRT7, EFNA3, ZCCHC9, PHACTR3, RIBC2, ZNF214, RAB36, BRF2, SPARCL1, CALML4, MTHFD2, FAM174B, IGFBP5, RAPGEF3, LILRB4, FJX1, THEMIS2, FARP1, C3orf70, CRIP2, ARFGEF3, SPAG6, MRPL47, ZNF483, TGFBI, SNF8, PCDH20, TSPAN1, LCE1F, PIK3AP1, TOM1, PGCKA1, DNAAF8, LSM7, MRPL48, PEPD, CCDC125, GPT, RNF141, RBM20, MB21D2, PTMA, BCAS1, SAR1A, MSR1, MFAP2, GLB1L2, ANG, RASD2, LAMA5, CDX2, BAIAP3, ERLIN2, EEF1D, ATAD1, MT1M, SYT8, HBA1, KLHDC7A, STAM2, ZNF835, FGF7, SP5, PLA2G4E, IRAG2, RNF39, HS3ST1, TREM2, ANKHD1, KDELR3, YIF1B, RPL8, DUSP9, SLC16A9, CST1, TFF3, DNAJC19, GSTA4, CAV1, MCOLN3, AGR2, SPINDOC, ACBD7, ULBP2, PIGR, ALDH3B1, GGTA1, FOXM1, LMCD1, TSPAN8, GPAT2, GLS, GJB6, ALOX12B, GPR158, STK39, CD274, ZIC1, CRISP3, PPP1R7, AQP5, VAMP8, PCOLCE2, AKAP12, MAMDC2, SLC6A8, INPP4B, MEST, PRODH, ATP12A, TRMT2B, TM7SF2, PLA2G2A, TMEM120B, KCNMB1, HELLS, NPR1, SASH1, OSCP1, NXPH4, PTN, NREP, ZIC5, AKAP19, KPLCE, VEGFA, PPIF, TIMELESS, LIPH, P3H2, VWA2, APOC1, MSLN, ASPRV1, MYH10, BHLHA15, GSTO2, CYBC1, CDC20, CFTR, PCDH1, MRRF, KRTDAP, SLC75A1, CIT, CD86, CYB5A, ALDH1L1, SLC22A17, SELENOW, MAP1A, EIF4EBP1, AMD1, STX19, DRC3, ATP6V0A4, SLC41A2, TF, IL19, MACC1, SLC25A14, RHOJ, ARSD, SPATA18, SGK1, GPT2, TCN1, CCDC160, PSMA6, NPNT, DDX39A, CSTPP1, MON2, MISP3, SMIM22, IFT56, CHCHD4, CHPT1, TNFRSF11A, LRFN4, BIVM-ERCC5, GALNT5, FDFT1, AQP1, SLCO1B3, LGR5, KRT15, ATP5ME, IL36G, MKRN2OS, ENKUR, MCM7, MAGI3, TIMP3, PPIL6, CCL4, POLR3H, PHB1, LEF1, CLEC3B, UXT, ABLIM1, BDH2, DTNB, SBNO2, C6orf15, S100B, SLC43A1, TAF1D, RASSF6, RHBDF2, ATG7, PPP1R3C, CDCA5, UPK3A, LTF, CCL28, CGNL1, DTX1, MIPOL1, IGF2BP2, CCL23, IL11RA, TAF2, MUC16, APOD, LEPR, DHX36, S100A13, RNF212B, MUCL1, PRORP, ARTN, SLIT3, SMIM14, CAGE1, ST3GAL4, MPND, SLC26A2, NR4A2, ITGB6, SSBP1, NKX2-5, INHBA, ERN2, CLDN11, TIMP4, KRT17, COLGALT2, LY6G6C, CYP1B1, ANKRD36, VGLL1, SPATA33, MTFR1, TMPRSS11B, MED15, DGCR6, HNRNPF, CYB561, SSR4, LARGE2, SLC39A1, SLC29A1, PKDCC, JHY, COX6C, TNXB, DPM1, HDHD5, LYPD2, CCDC89, TENT5C, ABCB11, DYNC1I1, TAMM41, LIFR, E2F4, SLC12A2, SPNS2
Column: mmc1.xlsx-Supplementary_table_1-genename; mmc18.xlsx-mRNA-genename

Genes (250): EIF4G1, PLD3, UPK1B, RPL22L1, SAR1A, TRIM29, BHLHA15, TMEM14A, NUPR1, SH3GLB2, ORMDL1, IRAK1, CCDC124, ZNF189, C1QC, GGCT, NIFK, STARD7, HMCES, MIA3, CAV1, S100P, SSR4, IRAK1BP1, TECPR1, SELENOW, PCDH1, SH3D19, NDRG2, QSOX1, CDC42EP5, CRACR2B, PPIF, ACKR1, ODC1, DPM1, VPS29, MYC, TGFBI, TM7SF2, LGALS9, DHRS3, MGP, GSTM3, CCDC86, DEGS2, STT3B, CXCR4, TFCP2L1, RPL36, FCGBP, PHGDH, SERPINH1, PLAC8, TIMP3, WFDC2, AKR1C2, EIF4G2, E2F4, RTN4, CTSS, HLA-DQA1, METTL26, LAMTOR4, ELF3, NPDC1, OTUB1, LTAP1, BAIAP3, KDELR3, LGALS7B, GALE, PPDPF, HPRT1, EIF4A2, SLC39A6, PTEN, TPPP3, RPS24, UBAC2, RUSC1, TOM1, FAM229B, BDH2, ILRUN, MXRA8, CCNL1, DHRS7B, PPP1R7, TAP1, KRT7, EEF1D, POLR3H, CALML4, KRT5, GPNMB, FPGS, DCN, MMP11, CFD, DDX39A, SPATA33, GPT, CRIP2, KRT17, CASP3, TRAPPC12, HES1, FAAP20, RPL38, ACP5, GJB3, GLUD1, ALDH3A1, DAGLB, CCT4, TMEM256, PSMD2, MT-ND4, MRPL47, ATP5MC2, JCHAIN, SPARCL1, GSTA4, RPS3, RPL8, CHMP1A, DNAJB1, RPL41, SLC75A1, PEPD, AMD1, SSBP1, BLOC1S1, VAMP8, LAMA5, FARP1, LSM1, ALG3, CHADL, BARX2, GNPTAB, MT-ATP6, PI3, HNRNPF, GYG1, C3, CXCL17, MMRN2, GSTK1, DIPK1A, ATP5ME, OCIAD1, CDK4, KLF5, TMED3, PLS3, LIPA, CYBRD1, GTF2F1, DEFB1, GCHFR, ZMYND19, TSPAN1, SOD3, RCN3, DUSP14, MRPL48, NME2, ITGA6, SIAH2, IGLL5, ATP5MF, PLTP, RPS8, SYTL1, CLDN1, LCN2, ENG, ZNF483, SGK1, NUP54, SPINK5, GBP1, CYBC1, MT1M, MANSC1, HBA1, AGR2, CLU, LSM7, SLC39A1, SBNO2, MED15, TLN1, ZNRD2, HBA2, TSKU, PRSS8, AK6, PTMA, RPS27A, SNF8, CFH, DSG2, BUD31, EPAS1, LYPD2, YWHAZ, PSMA6, DNAJC19, UXT, AKR1C1, LIAS, HSD17B1, HLA-DPA1, DNAJC3, LMCD1, TFF3, TNFSF12-TNFSF13, FKBP4, ATAT1, KRT15, PDCD5, SERPINB5, MRPL1, APOE, APOD, AQP1, RPL27, STN1, KRT6A, EIF4E2, SMIM14, AKR1C3, TOR1B, LXN, YIF1B, COX6C, PLAC9, RPS14, CTSB, EIF4EBP1, CYB561, EIF5A, TRAPPC5, KRT13, PLLP, ATP1B3, GPS2
Column: mmc1.xlsx-Supplementary_table_3-genename; mmc18.xlsx-交集-genename

Paper: PMC11324834 (part 1 of 2)
